Paper: PMC11334109
Gene lists read by software from the paper's tables and supplementary files (Rummagene). Names were converted to human gene symbols, whatever the organism studied; row order is not kept.

Column: cb3c00637_si_002.xlsx-Table_S1-Gene
Genes (1164): AARS1, ABCE1, ACAA2, ACADVL, ACAT1, ACAT2, ACLY, ACO1, ACO2, ACOT2, ACOT7, ACOX1, ACSL3, ACTA1, ACTA2, ACTB, ACTBL2, ACTG1, ACTN1, ACTN4, ACTR1A, ACTR2, ACTR3, ADAR, ADD1, ADD3, ADH5, ADISSP, ADSS2, AGL, AGPS, AGTRAP, AHCY, AHNAK, AHSA1, AIDA, AIFM1, AIG1, AIMP2, AK2, AK4, AKAP8, AKR1C1, AKR1C3, AKR7A2, ALB, ALCAM, ALDH18A1, ALDH6A1, ALDH7A1, ALDOA, ALDOC, ALG13, ALYREF, ANAPC7, ANP32A, ANP32B, ANPEP, ANXA1, ANXA2, ANXA4, ANXA5, ANXA6, AP1G1, AP2A1, AP2A2, AP2B1, AP2M1, AP3B1, AP3D1, APEX1, API5, APOA2, AQP1, ARF1, ARF4, ARF6, ARFGAP1, ARHGAP1, ARHGDIA, ARHGEF1, ARHGEF10, ARHGEF7, ARL2BP, ARL3, ARL6IP5, ARPC2, ARPC4, ARPC5L, ASCC3, ASPH, ATIC, ATL3, ATP1A1, ATP1B1, ATP1B3, ATP2A2, ATP2B1, ATP5F1A, ATP5F1B, ATP5F1C, ATP5F1D, ATP5F1E, ATP5IF1, ATP5MC1, ATP5ME, ATP5MF, ATP5MG, ATP5PD, ATP5PO, ATP6V0C, ATP6V1A, ATP6V1B2, ATP6V1D, ATXN10, AUP1, B2M, BABAM1, BACH1, BAG2, BAG5, BAG6, BCAP31, BCAT2, BGN, BLMH, BLVRB, BOLA3, BPNT1, BSG, BTF3, BUB3, C1QBP, CAAP1, CACYBP, CAD, CALD1, CALM1, CALR, CAMK2D, CAND1, CANX, CAP1, CAPG, CAPN1, CAPN2, CAPZA1, CAPZA2, CAPZB, CAT, CAV1, CAVIN1, CBR1, CCAR2, CCT2, CCT3, CCT4, CCT5, CCT6A, CCT7, CCT8, CD109, CD276, CD44, CD68, CD81, CDC37, CDC42, CDH1, CELF1, CFL1, CFL2, CHAF1A, CKAP4, CLIC1, CLIC4, CLPTM1, CLTA, CLTC, CNDP2, CNN2, CNN3, CNP, COL12A1, COL14A1, COL17A1, COL1A1, COL1A2, COL5A1, COL6A1, COL6A2, COL6A3, COL6A6, COLGALT1, COMT, COPA, COPB1, COPB2, COPG1, COQ8B, CORO1B, CORO1C, COTL1, COX5B, COX7C, COXFA4L3, CPNE1, CPNE3, CPSF3, CPSF6, CRK, CS, CSDE1, CSE1L, CSNK2A1, CSTB, CSTF1, CTNNA1, CTNND1, CTSB, CTSC, CTSD, CTSH, CTSK, CTTN, CUL4A, CYB5B, CYB5R3, CYC1, CYCS, CYP51A1, CYRIB, DARS1, DAXX, DAZAP1, DBNL, DCN, DCTN1, DCUN1D1, DDB1, DDOST, DDTL, DDX1, DDX17, DDX19B, DDX39B, DDX3X, DDX46, DDX5, DEK, DERL2, DES, DHCR24, DHRS3, DHX9, DIDO1, DIS3, DLD, DLG1, DLST, DNAJA2, DNAJB11, DNAJC10, DNM1L, DPM1, DPP3, DPP4, DPP7, DPP9, DPYSL2, DPYSL3, DSP, DSTN, DUT, DYNC1H1, DYNC1I2, DYNLL1, DYNLT1, ECH1, ECHDC3, ECHS1, ECI1, EEA1, EEF1A1, EEF1B2, EEF1D, EEF1G, EEF2, EFEMP2, EFHD2, EFTUD2, EGFR, EHD4, EIF1, EIF2B2, EIF2S2, EIF2S3, EIF3A, EIF3B, EIF3G, EIF3H, EIF3L, EIF3M, EIF4A1, EIF4A3, EIF4B, EIF4G1, EIF4H, EIF5A, EIF5B, EIF6, ELAVL1, EMILIN1, ENO1, ENO2, EPHB3, EPPK1, ERH, ERLIN1, ERP29, ERP44, ESD, ESYT1, ETFA, ETFB, ETHE1, EYA3, EZR, F3, FABP3, FAM120A, FAM3C, FAP, FASN, FASTKD4, FBLN1, FBLN2, FCGRT, FDFT1, FERMT2, FH, FKBP10, FKBP2, FKBP4, FKBP9, FLG2, FLNA, FLNB, FLNC, FLOT1, FLOT2, FN1, FN3K, FNBP4, FOXK1, FSCN1, FTL, FTSJ3, FUBP1, FUS, G3BP1, G6PD, GAA, GALNT2, GANAB, GAPDH, GARS1, GART, GBA1, GBE1, GBP1, GBP4, GCLM, GDI1, GDI2, GET3, GFM1, GGT7, GHDC, GLIPR2, GLRX, GLRX5, GLS, GLUD1, GMPS, GNAI2, GNAI3, GNB1, GNB2, GNG12, GNG5, GNS, GORASP2, GOT1, GOT2, GPD2, GPI, GPNMB, GPRC5A, GPX7, GRAMD1C, GRHPR, GSN, GSPT1, GSS, GSTK1, GSTP1, GYG1, H1-1, H1-4, H1-5, H2AC18, H2AC21, H2AC4, H2BC12L, H2BC5, H3C1, H4C1, H6PD, HADH, HADHA, HADHB, HCCS, HCFC1, HCLS1, HDGF, HDLBP, HIBADH, HINT1, HK1, HLA-A, HLA-B, HM13, HMGB1, HMGCS1, HMGN2, HMOX1, HMOX2, HNRNPA0, HNRNPA1, HNRNPA2B1, HNRNPA3, HNRNPAB, HNRNPC, HNRNPD, HNRNPDL, HNRNPF, HNRNPH1, HNRNPH2, HNRNPH3, HNRNPK, HNRNPL, HNRNPLL, HNRNPM, HNRNPR, HNRNPU, HNRNPUL2, HP1BP3, HSD17B10, HSD17B12, HSD17B4, HSDL2, HSP90AA1, HSP90AB1, HSP90B1, HSPA14, HSPA1A, HSPA4, HSPA5, HSPA6, HSPA8, HSPA9, HSPB1, HSPD1, HSPE1, HSPG2, HSPH1, HTRA1, HYOU1, IARS2, IDH1, IDH2, IDH3A, IDH3B, IDI1, IFI30, IFITM3, IGF2BP2, IGF2BP3, IGLL5, ILF2, ILF3, IMMT, IMPDH2, IPO5, IQGAP1, ISG15, ITGA3, ITGA6, ITGAV, ITGB1, ITGB4, ITIH1, ITIH2, JUP, KARS1, KCTD12, KEAP1, KHSRP, KPNA4, KPNA6, KPNB1, KRT13, KRT15, KRT17, KRT18, KRT3, KRT5, KRT7, KRT8, KRT81, KYAT3, LAMC2, LAMP1, LAMP2, LAMTOR2, LANCL2, LARS1, LAS1L, LASP1, LBR, LCP1, LDHA, LDHB, LEMD3, LGALS1, LGMN, LIMA1, LIPA, LMAN1, LMAN2, LMCD1, LMNA, LMNB1, LMNB2, LOC102724023, LOC102724594, LONP1, LRP1, LRPPRC, LRRC15, LRRC59, LSM2, LSM4, LSM6, LTA4H, LUM, LY6D, LYRM7, MACROH2A1, MAGEA4, MAGED2, MAP1B, MAP2K2, MAPK1, MARCKS, MAT2A, MATR3, MAVS, MCCC1, MCM2, MCM3, MCM4, MCM5, MCM6, MDH1, MDH2, MESD, METAP2, MGST3, MIF, MLEC, MME, MMP14, MMP2, MMUT, MOB4, MOGS, MOXD1, MPST, MRPL10, MRPL12, MRPL39, MRPS2, MSN, MT-CO2, MTA1, MTAP, MTCH2, MTHFD1, MTHFD1L, MVP, MXRA5, MYCBP2, MYDGF, MYH10, MYH9, MYL12B, MYL6, MYO1B, MYO1C, MYO1D, MYOF, NACA, NAGK, NAP1L1, NAP1L4, NARS1, NASP, NCAPD2, NCBP1, NCEH1, NDC1, NDUFA1, NDUFA2, NDUFA6, NDUFAB1, NDUFAF4, NDUFS1, NDUFS2, NDUFS8, NELFB, NFU1, NIBAN1, NIBAN2, NIPSNAP1, NIPSNAP2, NIPSNAP3A, NME2, NME6, NNMT, NOLC1, NOMO3, NONO, NOTCH2, NPC2, NPEPPS, NPLOC4, NPM1, NPM3, NR2F2, NRAS, NSDHL, NT5E, NUCLEOLIN, NUDT21, NUMA1, NUMB, NUP133, NUP155, NUP210, NUP50, NUP58, NUP88, NUP93, NUP98, OAT, OGDH, OLA1, OXCT1, P3H3, P4HA1, P4HA2, P4HB, PA2G4, PABPC1, PAICS, PAK2, PALLD, PARK7, PARP1, PCBP1, PCBP2, PCM1, PCMT1, PCNA, PCYOX1, PDAP1, PDCD6, PDCD6IP, PDHB, PDIA3, PDIA4, PDIA5, PDIA6, PDLIM1, PDS5A, PDXK, PEBP1, PEPD, PEX3, PFKP, PFN1, PFN2, PGAM1, PGD, PGK1, PGLS, PGM3, PGRMC1, PGRMC2, PHB1, PHB2, PHGDH, PHLDB2, PHPT1, PICALM, PKM, PKP3, PLD2, PLEC, PLIN3, PLOD1, PLOD3, PLP2, PLRG1, PLS3, PLSCR3, PLXNB2, PML, PMPCB, PNP, PNPLA2, POLR1C, POLR2H, POSTN, PPA1, PPIA, PPIB, PPIC, PPIF, PPIL2, PPP1CC, PPP2CB, PPP2R1A, PPP2R2A, PPP5C, PRCP, PRDX1, PRDX2, PRDX3, PRDX4, PRDX5, PRDX6, PRKAR1A, PRKCSH, PRKDC, PROSER2, PRPF19, PRPF8, PRRC2C, PSAT1, PSMA1, PSMA2, PSMA3, PSMA5, PSMA6, PSMA7, PSMB1, PSMB3, PSMB4, PSMB5, PSMB9, PSMC1, PSMC2, PSMC3, PSMC4, PSMC6, PSMD13, PSMD14, PSMD2, PSMD3, PSMD5, PSME1, PSME2, PSMG1, PTBP1, PTGES3, PTGFRN, PTGIS, PTK7, PTRH2, PTX3, PUF60, PYCR2, PYGB, QARS1, QSER1, RAB11B, RAB14, RAB18, RAB1A, RAB1B, RAB21, RAB2A, RAB34, RAB5C, RAB6A, RAB7A, RAC3, RACK1, RAD23B, RAE1, RALA, RALB, RALY, RAN, RANBP1, RAP1A, RARS1, RBBP4, RBBP7, RBM14, RBM17, RBM25, RBM39, RBM4, RBMX, RCC1, REEP5, RHOA, RHOG, RMC1, RNH1, RNMT, ROCK2, RPA1, RPL10A, RPL11, RPL12, RPL13, RPL13A, RPL15, RPL17, RPL18, RPL19, RPL21, RPL22, RPL23, RPL23A, RPL27, RPL27A, RPL3, RPL30, RPL31, RPL32, RPL36, RPL37A, RPL4, RPL5, RPL7, RPL7A, RPL9, RPLP0, RPLP1, RPLP2, RPN1, RPN2, RPS11, RPS12, RPS13, RPS14, RPS15, RPS17, RPS18, RPS19, RPS2, RPS20, RPS21, RPS24, RPS25, RPS26, RPS27, RPS27A, RPS28, RPS3, RPS3A, RPS4X, RPS5, RPS6, RPS7, RPS8, RPS9, RPSA, RRAS2, RRBP1, RRS1, RTCA, RTN3, RTN4, RUVBL1, RUVBL2, S100A10, S100A11, S100A14, S100A16, S100A2, S100A6, SAE1, SAMHD1, SAMM50, SAR1A, SARS1, SCAMP3, SCARB2, SCCPDH, SCP2, SCRIB, SCRN1, SDCBP, SDHA, SDHB, SEC13, SEC16A, SEC22B, SEC23A, SEC23B, SEC24D, SEC61B, SEC62, SEC63, SEPTIN10, SEPTIN11, SEPTIN2, SEPTIN7, SEPTIN9, SERBP1, SERPINB6, SERPINH1, SET, SF1, SF3A1, SF3A3, SF3B3, SF3B5, SF3B6, SFN, SFPQ, SH3BGRL, SH3PXD2B, SHMT2, SIPA1L1, SKIC8, SLC12A9, SLC16A1, SLC25A20, SLC25A22, SLC25A24, SLC25A5, SLC25A6, SLC3A2, SLC43A3, SLC52A2, SLC7A1, SLC7A5, SLIRP, SLIT3, SMC1A, SMNDC1, SMU1, SND1, SNRNP200, SNRNP40, SNRPA, SNRPD1, SNRPD2, SNRPD3, SNRPF, SNRPG, SNRPN, SNTB2, SNU13, SNX3, SNX6, SNX9, SOAT1, SOD1, SOD2, SP1, SPCS2, SPCS3, SPINT2, SPTAN1, SPTBN1, SPTLC1, SQOR, SQSTM1, SRP19, SRP9, SRPRA, SRRM2, SRSF1, SRSF10, SRSF2, SRSF3, SRSF5, SRSF6, SRSF7, SSB, SSBP1, SSR1, SSR2, SSR3, SSR4, ST13, STAT1, STAT3, STIP1, STOM, STOML2, STRAP, STRBP, STT3A, SUB1, SUCLA2, SUCLG1, SUCLG2, SUGT1, SUMO2, SURF4, SVIL, SYNCRIP, SYNGR2, SYPL1, TACO1, TACSTD2, TAGLN2, TALDO1, TAPBP, TARDBP, TAS1R3, TBC1D2B, TBL1XR1, TBL3, TCOF1, TCP1, TEX264, TFAM, TFG, TFRC, TGFBI, TGM2, THBS1, THOC3, THOC6, THY1, TIA1, TIMM23, TKT, TLN1, TM9SF4, TMED10, TMED5, TMED9, TMEM125, TMEM165, TMEM259, TMEM43, TMEM69, TMOD3, TMPO, TMX1, TNC, TNPO1, TNXB, TOM1, TOMM20, TOMM22, TOMM40, TOMM70, TP53BP1, TPI1, TPM3, TPM4, TPT1, TRA2A, TRA2B, TRABD, TRAP1, TRIM27, TRIM28, TRIP11, TRIP13, TSN, TUBA1A, TUBA1B, TUBB, TUBB3, TUBB4B, TUBB6, TUFM, TWF1, TXN, TXNDC12, TXNDC5, TXNRD2, TYSND1, U2AF2, UAP1, UBA1, UBE2I, UBE2L3, UBE2V1, UBQLN1, UBR4, UBXN4, UFM1, UGDH, UGGT1, UGP2, UMPS, UPF1, UQCRB, UQCRC1, UQCRC2, UQCRFS1, USO1, USP7, VAPA, VAPB, VARS1, VAT1, VCAN, VCL, VCP, VDAC1, VDAC2, VDAC3, VIM, VPS35, VTN, WAPL, WARS1, WDFY1, WDR1, WDR43, WDR77, XPNPEP1, XPO1, XPO5, XRCC5, XRCC6, YBX1, YES1, YWHAB, YWHAE, YWHAG, YWHAH, YWHAQ, YWHAZ, ZC3H4, ZFYVE21, ZNF217, ZNF318

Column: cb3c00637_si_003.xlsx-Table_S2-1-Gene
Genes (1123): AAGAB, AARS1, ABCC1, ABCC3, ABCD3, ABHD12, ABHD14B, ABHD16A, ACAA1, ACACA, ACAD10, ACAD9, ACADVL, ACAT1, ACBD3, ACIN1, ACLY, ACO2, ACOT13, ACOT2, ACOT7, ACOT9, ACOX1, ACSF2, ACSL3, ACTB, ACTG1, ACTN1, ACTN4, ACTR1A, ACTR2, ADAR, ADD1, ADH5, ADISSP, ADPGK, ADRM1, AFDN, AFG3L2, AGL, AGO2, AGPAT5, AGPS, AHCY, AHCYL1, AHNAK, AHNAK2, AIG1, AIMP2, AK2, AKAP1, AKAP8, AKR1C1, AKR1C2, AKR1C3, ALDH16A1, ALDH18A1, ALDH1A1, ALDH1L1, ALDH3A1, ALDH6A1, ALDOA, ALG1, ALG13, ALG3, AMPD2, ANAPC7, ANLN, ANP32A, ANXA11, ANXA2, AP2A1, AP2A2, AP2B1, AP3B1, API5, APOL2, APOOL, ARCN1, ARF4, ARHGAP11A, ARHGEF1, ARHGEF10, ARID2, ARL2BP, ARL3, ARPC1B, ASCC3, ASF1B, ASNS, ATAD1, ATAD2, ATAD3A, ATAD3B, ATF7IP, ATIC, ATL3, ATP1A1, ATP1B3, ATP2A2, ATP5F1A, ATP5MF, ATP5PO, ATP6V1A, ATRX, ATXN2, ATXN2L, AUP1, AXL, B3GNT3, BACH1, BAG2, BAG5, BAG6, BBC3, BBX, BCL2L12, BIRC6, BLVRB, BOD1L1, BOLA3, BOP1, BRAT1, BRD1, BUB3, BZW1, C1orf174, C2CD2, CA12, CAAP1, CAD, CALR, CAND1, CANX, CAP1, CAPN2, CAPZA1, CAPZB, CARM1, CAST, CAV1, CBR1, CBX8, CCDC47, CCNYL1, CCT2, CCT3, CCT4, CCT5, CCT6A, CCT7, CCT8, CDC27, CDK13, CDK16, CDK5RAP1, CEBPZ, CELSR2, CENPB, CENPC, CEP55, CEPT1, CFL1, CHAF1A, CHCHD2, CHD4, CHERP, CIP2A, CISD2, CIT, CKAP4, CKAP5, CLIC1, CLIC4, CLTA, CLTC, CMAS, CMSS1, CNN2, CNN3, CNOT1, CNOT12, CNOT3, COL17A1, COMT, COPA, COPB1, COPG1, COQ3, COQ8B, CORO1C, COX11, COX20, CPNE3, CPS1, CPSF3, CPSF6, CPT1A, CPTP, CREBBP, CRYBG1, CRYZ, CSDE1, CSE1L, CSTB, CSTF1, CSTF2, CTBP2, CTNNA1, CTNNB1, CTNND1, CTSC, CTSD, CTSH, CTTN, CWF19L1, CYB5B, CYC1, CYP2S1, CYP4F11, CYRIB, DAPK1, DARS2, DAZAP1, DBN1, DCAF5, DCTN2, DCTN4, DCUN1D1, DDB2, DDHD2, DDX17, DDX18, DDX21, DDX23, DDX24, DDX27, DDX39B, DDX42, DDX46, DDX5, DDX51, DDX52, DDX6, DEGS1, DEK, DENND2B, DENND2D, DENR, DGUOK, DHCR7, DHRS3, DHX15, DHX9, DIAPH1, DIDO1, DIS3, DOCK9, DPYSL2, DRAM2, DSG2, DSP, DSTN, DTYMK, DUOX1, DUS1L, DUSP3, DYNC1H1, EARS2, ECHDC3, ECHS1, ECI1, ECI2, EDC3, EDC4, EEF1A1, EEF1G, EEF2, EEFSEC, EFHD2, EGFR, EHD1, EHD2, EHMT1, EIF2B3, EIF3D, EIF3E, EIF3H, EIF4A1, EIF4A2, EIF4E, EIF4EBP2, EIF4ENIF1, EIF4G1, EIF5A, EIF5B, EIF6, EMC1, EP400, EPHX4, EPRS1, EPS8L2, ERAL1, ERAP1, ERBB2, ERH, ERLIN1, ERP29, ESRP1, ESYT1, ETFA, EXOSC10, EYA3, F2, FAF2, FAHD1, FAM120A, FANCD2, FARS2, FAS, FASN, FASTKD4, FAT2, FBL, FCF1, FDFT1, FDXR, FGFR4, FLNA, FLNB, FLYWCH2, FNBP4, FOXK1, FTSJ3, FUBP3, FXR1, FYTTD1, G6PD, GALK1, GANAB, GAPDH, GAPVD1, GARS1, GART, GBA2, GBP6, GCLM, GCN1, GCSH, GDI2, GEMIN5, GEMIN8, GFM1, GGT7, GHDC, GLO1, GLRX, GLRX3, GLRX5, GLS, GMPS, GNAI2, GNAI3, GNB1, GNB1L, GNB2, GNL1, GNL3, GNPAT, GOLGB1, GON4L, GOPC, GPD2, GPHN, GPHRA, GPRC5A, GPT, GRAMD1C, GSK3B, GSPT1, GSR, GSTO1, GSTP1, GTF3C1, GTF3C3, GTF3C6, GTPBP2, GTPBP4, GYG1, H3-4, H3C1, HACL2, HADH, HADHA, HAT1, HCCS, HCFC1, HCLS1, HDAC6, HDHD5, HEATR1, HGH1, HK1, HKDC1, HLA-A, HM13, HMGCL, HMOX2, HNRNPA3, HNRNPAB, HNRNPC, HNRNPD, HNRNPF, HNRNPH1, HNRNPH2, HNRNPK, HNRNPL, HNRNPLL, HNRNPM, HNRNPU, HNRNPUL2, HP1BP3, HPDL, HR, HSD17B10, HSD17B4, HSD17B7, HSDL2, HSP90AA1, HSP90AB1, HSP90B1, HSPA13, HSPA14, HSPA8, HSPA9, HSPD1, HUWE1, IARS1, IARS2, ICE1, ICMT, IDE, IDH3A, IFI27L2, IGSF3, ILK, IMPDH2, ING5, IPO4, IPO5, IPO7, IPO9, IQGAP1, ISCU, ISOC2, ITGA3, ITGAL, ITGB1, ITGB4, ITPA, ITPR3, IVNS1ABP, JUN, JUP, KARS1, KDM1A, KDM3B, KHDRBS1, KHSRP, KIAA1671, KLC1, KNOP1, KNTC1, KPNA2, KPNA4, KPNA6, KPNB1, KRT13, KRT14, KRT15, KRT17, KRT4, KRT5, KRT7, KRT81, LACTB, LANCL2, LARP4B, LAS1L, LCP1, LDAH, LDHA, LDHB, LGALS1, LGMN, LIPA, LITAF, LLGL1, LMNA, LOC102724594, LONP1, LPP, LRPPRC, LRRC1, LRRC59, LRRC8D, LSG1, LSM6, LUC7L2, LYN, LYRM7, LYSMD3, MACF1, MACROH2A1, MAGEA4, MAGED2, MAP1B, MAP2K1, MAP3K20, MAP4, MAP4K4, MAP7, MAPRE1, MARCKS, MARS1, MAT2A, MAVS, MBNL2, MBNL3, MBOAT7, MCCC1, MCCC2, MCM2, MCM4, MCM6, MDN1, ME2, MED12, MED15, MEPCE, MFSD12, MGME1, MGRN1, MGST1, MGST3, MICOS13, MICU2, MID1, MIF, MIGA2, MIPEP, MKI67, MMS19, MMUT, MOB4, MOSPD3, MPDU1, MPST, MPV17L2, MRPL10, MRPL39, MRPL4, MRPS2, MRPS31, MSH2, MSH6, MSN, MSTO1, MT-CO1, MT-CO2, MT-ND4, MTA1, MTAP, MTARC2, MTCH2, MTHFD1, MTHFD1L, MTHFS, MTPAP, MTREX, MVD, MYBBP1A, MYCBP2, MYH4, MYH9, MYL12B, MYL6, MYL6B, MYO1B, MYO1C, MYOF, NAA10, NARF, NASP, NAT10, NCAPD2, NCAPD3, NCBP1, NCDN, NCOR1, NDC1, NDC80, NDUFA10, NDUFA5, NDUFS1, NDUFV1, NEDD1, NEK9, NEMF, NFAT5, NFIA, NFKB2, NFU1, NIBAN1, NIBAN2, NIFK, NLRP2, NLRX1, NMD3, NME1, NME2, NME3, NME6, NOL10, NOL6, NOL9, NOP56, NOP58, NOSIP, NOTCH2, NPC1, NPEPPS, NPM1, NPM3, NR0B1, NR2F2, NR3C1, NSA2, NSMCE3, NSUN2, NUBP2, NUMA1, NUMB, NUMBL, NUP107, NUP153, NUP155, NUP205, NUP210, NUP88, NUP93, NUP98, OAS3, OAT, OCIAD2, OGFR, ORC4, OTUD6B, P4HB, PABPC1, PADI4, PAICS, PAK2, PAPOLA, PARL, PARN, PARP1, PARP4, PBK, PCBP1, PCBP2, PCCB, PCID2, PCK2, PCM1, PCNA, PCYOX1, PDCD11, PDCL3, PDHB, PDIA3, PDIA6, PDLIM2, PDS5A, PDS5B, PECR, PELP1, PES1, PEX3, PFAS, PFKP, PGD, PGLS, PGRMC1, PGRMC2, PHAX, PHC3, PHGDH, PHLDA1, PHLDB2, PIP4K2B, PITRM1, PKM, PKN2, PKP3, PLEC, PLIN3, PLK1, PLOD2, PLPP6, PLS3, PLSCR1, PLXNB2, PML, PMPCB, PNMA2, PNOC, PNPLA6, POFUT1, POLA2, POLD1, POLR1A, POLR1D, POLR1F, POLR1G, POLR2F, POLRMT, PON2, POP1, PPA1, PPAN, PPIA, PPIL2, PPME1, PPP2R1A, PRDM2, PRDX1, PRDX3, PRDX4, PRDX5, PRDX6, PRKCI, PRKDC, PRMT1, PRORP, PRPF19, PRPF31, PRPF40A, PRPF6, PRPF8, PRPSAP1, PRRC2A, PRRC2C, PSMA5, PSMB8, PSMC2, PSMC4, PSMC5, PSMC6, PSMD11, PSMD13, PSMD14, PSMD2, PSME1, PSME2, PSMF1, PSMG1, PTBP1, PTGES2, PTGES3, PTGR2, PTK7, PTPN1, PUM3, PYCR1, PYCR2, PYGB, QARS1, QRICH1, RAB10, RAB21, RAB34, RAB5C, RACK1, RAE1, RANBP1, RANBP2, RANBP6, RANGAP1, RARS1, RAVER1, RAVER2, RBM12, RBM14, RBM39, RBM47, RCE1, RDH11, REEP5, RETSAT, RFC3, RHBDD2, RHOT1, RIF1, RIOX1, RMC1, RMND5A, RNF213, RNH1, ROCK2, RPL10, RPL11, RPL18, RPL23, RPL24, RPL30, RPL4, RPL8, RPL9, RPLP0, RPLP1, RPN1, RPS11, RPS2, RPS25, RPS27A, RPS27L, RPS3, RPS3A, RPS4X, RPS5, RPS6, RPS8, RPUSD3, RRAGC, RRBP1, RRP12, RRP1B, RRP8, RRS1, RSBN1, RSF1, RSL1D1, RTN3, RTN4, RUSF1, RUVBL1, S100A11, S100A14, S100A2, S100A4, S100A6, SAE1, SAMHD1, SAP30, SART3, SASS6, SCAF1, SCAMP1, SCAMP3, SCAMP4, SCARB1, SCD5, SCRIB, SDAD1, SDCBP, SDHA, SDHC, SEC16A, SEC22A, SEC22B, SEC23B, SEC23IP, SEC24B, SEC61A1, SEC63, SEMA4F, SENP3, SERBP1, SF3A1, SF3B1, SF3B3, SF3B4, SF3B5, SFN, SFXN1, SGTA, SH3GLB1, SHMT2, SIPA1L1, SLC12A9, SLC16A1, SLC16A3, SLC19A1, SLC20A2, SLC25A1, SLC25A10, SLC25A11, SLC25A15, SLC25A20, SLC25A22, SLC25A24, SLC25A3, SLC25A32, SLC25A5, SLC26A2, SLC27A2, SLC2A3, SLC3A2, SLC43A3, SLC52A2, SLC67A2, SLC7A1, SLC7A5, SLC7A6, SLC7A7, SMAD3, SMARCA1, SMARCA5, SMARCC1, SMARCC2, SMC1A, SMN1, SMNDC1, SMPD4, SND1, SNRNP200, SNRNP70, SNTB2, SNU13, SNX27, SNX8, SOAT1, SORD, SP1, SPAG5, SPATS2, SPCS2, SPCS3, SPECC1L, SPINT2, SPR, SPTAN1, SPTLC1, SQLE, SRGAP3, SRP19, SRP9, SRPRA, SRRM2, SRSF3, SRSF6, SRSF7, SSR4, SSRP1, STAMBP, STAT1, STAT3, STAU2, STOML2, STRAP, STRBP, STXBP3, SUCLG2, SUPT16H, SUZ12, SYPL1, TAGLN2, TALDO1, TAPBP, TARDBP, TAS1R3, TAX1BP1, TBC1D15, TBC1D2, TBC1D23, TBC1D2B, TBCB, TBL1XR1, TBL2, TCERG1, TCF20, TCOF1, TCP1, TEAD3, TECR, TEX264, TFAP2A, TFB2M, TGM2, THOC6, THOP1, THUMPD1, TIGAR, TIMM17B, TIMM50, TJP1, TK1, TKT, TLN1, TM9SF3, TMED10, TMEM192, TMEM201, TMEM214, TMEM259, TMOD3, TMPO, TMX1, TNPO1, TOM1, TOMM20, TOMM40, TOMM70, TOP1, TOP2A, TOPBP1, TOR4A, TP53BP1, TPR, TPT1, TRABD, TRAF2, TRIM25, TRIM27, TRIM28, TRIM33, TRIP11, TRIP13, TRMT10C, TRMT112, TRMT1L, TRMT61A, TSC22D2, TSG101, TSN, TSPAN15, TSPO, TTK, TTLL12, TUBA1B, TUBA4A, TUBB, TUBGCP3, TUBGCP6, TUFM, TWNK, TXN, TXNL1, TYSND1, UBA1, UBA2, UBA52, UBE2D3, UBE2L3, UBE2L6, UBE2O, UBE4B, UBR4, UBR5, UBXN4, UCHL1, UCHL3, UCHL5, UFSP2, UGDH, UIMC1, UMPS, UNC93B1, UPK1B, UPP1, UQCRC1, UQCRC2, UQCRFS1, URB2, USO1, USP10, USP14, USP20, USP3, USP5, USP7, USP8, USP9X, UTP4, UTRN, VAPA, VAPB, VARS1, VASP, VCP, VDAC1, VDAC2, VDAC3, VIRMA, VMP1, VTN, WAPL, WDFY1, WDR1, WDR36, WDR43, WDR77, WDR83OS, XPNPEP1, XPO1, XPO5, XPOT, XRCC5, YES1, YWHAH, YWHAQ, YWHAZ, ZC3H11A, ZC3H14, ZC3H4, ZC3HAV1, ZDHHC24, ZDHHC6, ZNF217, ZNF316, ZNF318, ZNF598

Column: cb3c00637_si_003.xlsx-Table_S2-2-Gene
Genes (695): AARS1, ABCD3, ABHD12, ABHD14B, ACAA1, ACACA, ACAD9, ACAT1, ACBD3, ACLY, ACO2, ACOT7, ACOX1, ACOX3, ACSF2, ACSL3, ACTB, ACTN1, ADAR, ADD1, ADGRL1, ADISSP, ADPGK, ADRM1, AFDN, AGL, AGPAT5, AGPS, AHCY, AHNAK, AIG1, AIMP2, AK2, AKAP1, AKAP8, ALDH18A1, ALDH1A3, ALDH6A1, ALDOA, ALG1, ALG13, ANKRD17, ANKRD54, ANLN, ANXA2, AP3B1, APOL2, APOOL, ARHGEF1, ARID2, ASCC3, ASF1B, ATAD2, ATAD3A, ATF7IP, ATP1A1, ATP1B3, ATP2A2, ATP5F1A, ATP5MF, ATP5PO, ATP6V1A, ATXN2, ATXN2L, AUP1, B3GNT3, BAG5, BAG6, BCAR3, BLM, BLTP3B, BRD1, BRI3, BTN2A1, BUB3, C2CD2, CAAP1, CAD, CALR, CAND1, CAPZA1, CARM1, CAST, CAV1, CCT2, CCT4, CCT5, CCT6A, CCT7, CCT8, CD2AP, CDC27, CENPB, CEPT1, CFL1, CHAF1A, CHCHD2, CIAO1, CIP2A, CKAP4, CKAP5, CLTC, CNN2, CNN3, CNOT1, COG3, COIL, COMT, COPA, COPB1, COPG1, COX11, COX8A, CPNE3, CPSF6, CPTP, CRYBG1, CSDE1, CSE1L, CSTB, CSTF1, CSTF2, CTNNA1, CTSC, CTSH, CWF19L1, CYB5B, CYRIB, CYTH4, DARS2, DAZAP1, DCUN1D1, DDHD2, DDX17, DDX21, DDX27, DDX42, DDX46, DDX5, DDX52, DEGS1, DEK, DENND2B, DENND2D, DENR, DHCR7, DHRS3, DHX9, DIAPH1, DIDO1, DIS3, DOCK9, DRAM2, DSG2, DSP, DTX3L, DUS1L, DUS2, EARS2, ECHDC3, ECHS1, ECI1, ECI2, EDC3, EEF1A1, EEF1G, EEF2, EFHD2, EGFR, EIF2B2, EIF2B3, EIF3D, EIF3H, EIF4A1, EIF4A2, EP400, EPRS1, EPS8L2, ERAP1, ERBB2, ERLIN1, ERP29, ESRP1, ESRP2, ESYT1, EYA3, FAM120A, FARS2, FAS, FASN, FASTKD4, FASTKD5, FBXO42, FCF1, FDFT1, FDXR, FIGNL1, FLNA, FLNB, FLVCR1, FN3K, FNBP4, FOXK1, FOXRED1, FRYL, FXR1, FYTTD1, G6PC3, GANAB, GART, GBA2, GCDH, GCLM, GCN1, GEMIN5, GGT7, GHDC, GLO1, GLRX3, GLRX5, GLS, GMPS, GNAI2, GNAI3, GNB1, GNL3, GNPAT, GOPC, GPD2, GPRC5A, GRAMD1C, GSK3B, GSTO1, GSTP1, GTF3C6, GTPBP2, GYG1, HADH, HADHA, HCCS, HCFC1, HCLS1, HDHD5, HEATR3, HERC4, HGH1, HLA-A, HMGCL, HMOX2, HNRNPF, HNRNPH1, HNRNPH2, HNRNPK, HNRNPL, HNRNPLL, HNRNPM, HNRNPU, HNRNPUL2, HOMER1, HPDL, HPS6, HSDL2, HSP90AA1, HSP90B1, HSPA13, HSPA14, HSPD1, HUWE1, IAH1, IARS1, IBA57, ICMT, IDH3A, IFI27L2, IFIT5, IGSF3, IMPDH2, IRF3, ISCU, ITGA3, ITGB4, ITPR3, IVNS1ABP, JUP, KANSL2, KARS1, KDM3B, KEAP1, KHDRBS1, KNOP1, KNTC1, KPNA6, LANCL2, LARP4B, LAS1L, LCP1, LDHA, LGALS1, LIPA, LLGL1, LRP1, LRPPRC, LRRC1, LRRC59, LSG1, LSM14A, LSM6, LY6K, LYRM7, MACROH2A1, MAGEA4, MAGED2, MAOB, MAP3K20, MAP3K9, MAP4, MAP4K4, MAP7D3, MARCKS, MARS1, MAVS, MBNL2, MBNL3, MBOAT7, MCCC1, MCCC2, MCM2, MCM4, MCM6, MDC1, MDN1, ME2, MED15, MET, MFN1, MFSD12, MIA2, MICAL2, MICOS13, MICU1, MICU2, MIEN1, MKI67, MMUT, MOB4, MOSPD1, MOSPD3, MPRIP, MPST, MRPL10, MRPL39, MRPL4, MRPS2, MRTFB, MT-CO1, MT-ND4, MT-ND5, MTCH2, MTHFD1L, MYBBP1A, MYCBP2, MYL6B, MYOF, NASP, NBR1, NCAPD2, NCAPD3, NCBP1, NDC1, NDFIP1, NDUFA5, NEK9, NELFB, NFAT5, NFIA, NFKB2, NIBAN1, NIBAN2, NLRP2, NME1, NME6, NOL6, NOP56, NOSIP, NOTCH2, NPC1, NPEPPS, NPM1, NPM3, NR2F2, NR3C1, NSMCE3, NSUN2, NUMA1, NUMB, NUMBL, NUP155, NUP188, NUP205, NUP210, NUP214, NUP88, NUP93, NUP98, NXF1, OAS3, OAT, OCIAD1, OGFR, OTUD6B, P4HB, PABPC1, PARK7, PARP4, PATL1, PBK, PCBP1, PCM1, PCNA, PCYOX1, PDE4DIP, PDIA3, PDLIM2, PDS5A, PDS5B, PEAK1, PES1, PEX3, PGLS, PGRMC1, PGRMC2, PHC3, PHGDH, PHLDA1, PHLDB2, PKM, PKN2, PKP3, PLEC, PLK1, PLPP6, PLS3, PLXNA4, PML, PMPCB, PNPLA2, POLR1G, POLRMT, PPA1, PPIL2, PPME1, PPP2R5E, PPP3R1, PRDM6, PRDX1, PRDX3, PRDX4, PRDX6, PRKDC, PRMT1, PRPF8, PRPSAP1, PRRC2A, PRRC2C, PSMA5, PSMB8, PSMC2, PSMC5, PSMC6, PSMD13, PSMD14, PSMD2, PSME2, PSME4, PSMG1, PTBP1, PTGES3, PTK7, PTPN1, PYCR2, QARS1, QRICH1, RAB21, RAE1, RANBP1, RANBP2, RANBP6, RARS1, RAVER2, RBM14, RBM47, RCE1, REEP5, RETREG3, RIOX1, RLF, RMC1, RNF213, RNH1, RPAP2, RPL10, RPL11, RPL18, RPL23, RPL24, RPL4, RPLP1, RPN1, RPS11, RPS2, RPS25, RPS27A, RPS3, RPS3A, RPS4X, RRBP1, RRP12, RRP8, RRS1, RSBN1, RTN3, RTN4, RUSF1, RUVBL1, S100A10, S100A11, S100A14, S100A2, S100A6, SAMHD1, SAP30, SASS6, SCAF1, SCAMP3, SCAMP4, SCD5, SCRIB, SEC16A, SEC22A, SEC22B, SEC23B, SEC23IP, SEC63, SEMA4F, SERBP1, SF3A1, SF3A3, SF3B1, SF3B3, SF3B4, SFN, SGTA, SHMT2, SIGLEC1, SIPA1L1, SLC12A9, SLC16A1, SLC20A2, SLC25A1, SLC25A20, SLC25A22, SLC25A24, SLC25A3, SLC25A32, SLC25A5, SLC37A1, SLC43A3, SMARCA5, SMN1, SMNDC1, SMPD4, SNRNP200, SNRNP40, SNRNP70, SOAT1, SORD, SP1, SPATS2, SPECC1L, SPINT2, SPR, SPTAN1, SPTLC1, SQSTM1, SRP19, SRP9, SRPRA, SRRM2, SRSF7, STAMBP, STAT1, STAT3, STAU2, STRAP, STRBP, SUPT16H, TAGLN2, TAPBP, TAS1R3, TAX1BP1, TBC1D15, TBC1D2, TBC1D2B, TCERG1, TCOF1, TCP1, TEAD1, TEX264, TFB2M, TGM2, THNSL1, THOC6, TIGAR, TIMM50, TK1, TLN1, TMED10, TMEM201, TMEM209, TMPO, TMX1, TOM1, TOMM20, TOMM40, TOP1, TP53BP1, TPT1, TRABD, TRIM25, TRIM27, TRIM28, TRIP11, TRIP13, TRMT112, TRMT61A, TSG101, TSLIG3B, TSN, TSPAN3, TSPEAR, TSPO, TUBB, TUBGCP3, TUBGCP6, TUFM, TWNK, TXN, TXNL1, TYSND1, UBE2O, UBE4B, UBFD1, UBR4, UBR5, UBXN4, UCHL5, UIMC1, UMPS, UQCRC1, UQCRC2, UQCRFS1, USP10, USP3, USP5, USP7, USP8, UTRN, VAPA, VAPB, VARS1, VDAC1, VDAC2, VDAC3, VPS18, VTN, WAPL, WDFY1, WDR1, WDR36, WDR43, WDR77, WDR83OS, XPO1, XPO5, XPO6, XPOT, YES1, YWHAQ, ZC3H14, ZC3H4, ZC3HC1, ZFP36L1, ZNF217, ZNF318, ZNF598

Column: cb3c00637_si_003.xlsx-Table_S2-3-Gene
Genes (481): AAGAB, AARS1, ABCA8, ABCC1, ABCC3, ABHD12, ABHD16A, ACAA1, ACAD10, ACADVL, ACAT1, ACLY, ACOX1, ACSL3, ACTB, ACTN1, ADAR, ADISSP, ADPGK, AGPAT5, AHCY, AHNAK2, AIG1, AIMP2, AKAP8, AKR1C2, ALDH1A1, ALDH3A1, ANXA11, ANXA2, AP2A1, AP2A2, AP3B1, APOL2, APOOL, ARHGAP11A, ARID1A, ARL3, ARPC1B, ASCC3, ASNS, ATAD1, ATIC, ATL3, ATP2A2, ATP5F1A, ATP5MF, ATP5PO, ATXN2, AUP1, BABAM1, BAG5, BIRC6, BLVRB, BOLA3, BOP1, BUB3, CA12, CAD, CAP1, CCT3, CCT4, CCT6A, CCT7, CCT8, CFL1, CHCHD2, CISD2, CKAP5, CLTC, COMT, COPA, COX20, CPNE3, CPS1, CPT1A, CRYZ, CSE1L, CSTB, CSTF1, CTNNA1, CTSC, CYB5B, CYC1, CYP4F8, CYRIB, DARS2, DBN1, DDX17, DDX18, DDX21, DDX27, DDX42, DDX46, DDX49, DDX5, DDX52, DHX15, DHX37, DHX9, DIDO1, DIS3, DSTN, DTYMK, DYNC1H1, EARS2, ECHS1, ECI1, EEF1A1, EEF2, EFL1, EGFR, EIF3D, EIF3H, EIF4A1, EIF4G1, EIF5B, ERAL1, ERH, ERP29, ESYT1, EXOC5, EXOC6, FAF2, FAM120A, FASN, FBL, FDFT1, FDXR, FLNA, FLNB, FTSJ3, G6PD, GARS1, GCLM, GCN1, GDI2, GEMIN5, GHDC, GLRX, GLRX3, GLRX5, GLS, GMPS, GNAI2, GNAI3, GNB1, GNPAT, GOPC, GPHN, GPRC5A, GSR, GSTP1, GTF3C1, GTPBP4, HACL2, HADHA, HCCS, HDAC6, HKDC1, HMOX2, HNRNPF, HNRNPH1, HNRNPK, HNRNPL, HNRNPLL, HNRNPU, HP1BP3, HSD17B7, HSDL2, HSP90AA1, HSP90B1, HSPA13, HSPA14, HSPA9, HSPBP1, HSPD1, IAH1, IARS1, IARS2, IDH3A, IMPDH2, INA, IPO5, IPO7, ITGB1, ITGB4, JUP, KARS1, KHDRBS1, KNOP1, KNTC1, KPNA2, KPNA6, KPNB1, LDAH, LDHA, LDHB, LGALS1, LRPPRC, LRRC59, LRRC8D, LYRM7, MACROH2A1, MAGED2, MAP4, MARS1, MAT2A, MAVS, MBNL2, MBOAT7, MCCC2, MCM2, MCM4, MCM6, MDN1, MEN1, MICU2, MID1, MIF, MMS19, MPRIP, MRPL10, MRPS2, MSH6, MT-CO1, MT-CO2, MT-ND4, MTCH2, MTHFS, MYBBP1A, MYL6, MYO1B, MYOF, NASP, NCAPD2, NCAPD3, NDC1, NDUFA10, NFKB2, NMD3, NME3, NME6, NOP56, NOTCH2, NPM1, NPM3, NR2F2, NR3C1, NSA2, NSUN2, NTHL1, NUBP2, NUMA1, NUMBL, NUP155, NUP205, NUP210, NUP214, NUP88, NUP98, OAS3, ORC4, PAPOLA, PCBP1, PCM1, PCNA, PCYOX1, PDCD11, PDHB, PDIA3, PDS5A, PDS5B, PELP1, PEX3, PFKP, PGD, PGRMC1, PITRM1, PLEC, PLK1, PLOD2, PLS3, POFUT1, POLG, POLR1A, POLR1G, POLR2F, POLRMT, PON2, PPIL2, PPME1, PPP2R1A, PRDX1, PRDX3, PRDX4, PRKDC, PRPF31, PRPF6, PRPF8, PRPSAP2, PRRC2C, PSMA5, PSMC4, PSMC6, PSMD13, PSMD2, PSMF1, PTBP1, PTGES, PTGES3, PTPRJ, QARS1, QRSL1, RANBP1, RANBP6, RBM14, RDH11, REEP5, RIF1, RMC1, RNH1, ROCK2, RPL18, RPL23, RPL24, RPLP1, RPS11, RPS2, RPS25, RPS27A, RPS3A, RPS4X, RPS8, RRP12, RRP1B, RTN3, RTN4, RUVBL1, S100A11, S100A4, S100A6, SAE1, SCAF1, SCAMP3, SCRIB, SDAD1, SDHD, SEC16A, SEC23B, SEC63, SENP3, SERBP1, SF3A1, SF3B1, SF3B4, SF3B5, SFT2D2, SGTA, SIGLEC1, SLC12A9, SLC25A1, SLC25A10, SLC25A15, SLC25A20, SLC25A22, SLC25A24, SLC25A3, SLC25A35, SLC25A5, SLC26A2, SLC28A3, SLC2A3, SLC39A9, SLC3A2, SLC44A1, SLC4A2, SLC52A2, SLC67A1, SLC7A6, SLC7A7, SMAD3, SMARCA1, SMARCA5, SMARCC1, SMARCC2, SMC1A, SMNDC1, SNRNP200, SNX27, SOAT1, SP1, SPCS3, SPR, SPTLC1, SRC, SRP19, SRP9, SRPRA, SRRM2, SRSF7, SSR4, SSRP1, STAT1, STAT3, STRAP, SUCLG2, SUPT16H, TAGLN2, TALDO1, TAS1R3, TBC1D15, TBCB, TBL2, TCOF1, TCP1, TECR, TEX264, THOC6, TKT, TLN1, TM9SF3, TMEM214, TMOD3, TMX1, TNPO1, TNS3, TOM1, TOMM20, TOMM70, TOP2A, TP53BP1, TPT1, TRIM25, TRIP12, TRMT10C, TRMT1L, TSN, TSPAN15, TSPO, TUBB, TUFM, TWNK, TXN, UBA2, UBE2C, UBE4B, UBR4, UBR5, UBXN4, UCHL1, UCHL5, UFSP2, UGDH, UIMC1, UMPS, UPP1, UQCRC2, UQCRFS1, USP3, USP5, USP7, VARS1, VCP, VDAC1, VDAC2, VDAC3, WASHC5, WDFY1, WDR1, WDR43, WDR83OS, WT1, XPO1, XRCC5, YWHAH, YWHAQ, ZC3H14, ZC3H4, ZNF598, ZW10
